Gene lists read by software from the paper's tables and supplementary files (Rummagene). Names were converted to human gene symbols, whatever the organism studied; row order is not kept.

Genes (28): LGALS3 SERPINF1 CHRNA4 CHI3L1 CCL2 LGALS3BP NPPA NPR3 CCR5 EDN2 IL6 CD44 EDNRB JAK3 HSPB1 LAMA5 STAT3 VEGFA TIMP1 KCNE2 PCGF1 ZNF219 DCLK1 SLC15A2 ICAM1 VCAM1 FEZ2 GRIN2A
Column: 1755-8794-1-26.nxml--Gene_Symbol
Caption: Based on statistical analysis of microarray data and available gene information, including previous reports, **3**  Gene names, aliases, and qPCR assay numbersEDN2EDNRBICAM1MCT1NPPANPR3VCAM1VEGFAC1-INHCCL2CCR5CD44CHI3L1HSPB1JAK3IL-1βIL-6LAMA5LGALS3LGALS3BPPEDFSTAT3TIMP1CHRNA4DCAMKL1FEZ2GRIN2AKCNE2PCGF1PEPT2GAT3ZNF219

Paper: PMC2442612
